Gene lists read by software from the paper's tables and supplementary files (Rummagene). Names were converted to human gene symbols, whatever the organism studied; row order is not kept.

Genes (5): CCL17, CCL19, CCL21, CCL22, CCL27
Column: ijms-22-04232.nxml--Ligand
Caption: CCR4, CCL22 stimulated a 3.5-fold higher maximal response (Emax) than CCL17 (Figure 1b and **Table 1**)  Potencies and maximal effects of cognate chemokines at CCR4, CCR7 and CCR10 1CCL17CCL22CCL19CCL21CCL27CCL28(1-108)CCL28(4-108)

Paper: PMC8073111
